Paper: PMC12402788
Source: Rummagene, which extracts columns of genes from supplementary tables. Genes are given as human symbols even where the study used another organism, and not in the table's order.

Column: can-24-3475_table_s4_suppst4.docx-0-Gene
Genes (22): ABCA4, APOA1, APOE, DGAT1, ETFDH, FABP4, GAPDH, HPRT1, HSPD1, LOXL2, MLYCD, MYC, PPARA, PPARD, PPARG, PPARGC1A, SLC27A4, SNAI1, SNAI2, TXNIP, VIM, ZEB1
